Paper: PMC11264295
Gene lists read by software from the paper's tables and supplementary files (Rummagene). Names were converted to human gene symbols, whatever the organism studied; row order is not kept.

Column: supplementary_note_bbae222.pdf-7-Unnamed_0; supplementary_note_bbae222.pdf-7-SYMBOL
Genes (5): MED29 RABGEF1 ALB ZNF596 DPH2
